Gene lists read by software from the paper's tables and supplementary files (Rummagene). Names were converted to human gene symbols, whatever the organism studied; row order is not kept.

Genes (9): NLRP3 TET1 ATF2 MDM2 CXCL9 TRAF6 SGK1 FOXO1 RAC2
Column: btt-19-747.nxml-Table_4-Target_Gene

Paper: PMC12777084
